Paper: PMC8373607
Gene lists read by software from the paper's tables and supplementary files (Rummagene). Names were converted to human gene symbols, whatever the organism studied; row order is not kept.

Column: 705_2021_Article_5190.nxml--Seq_length
Caption: in KEGG analysis. Detailed information on these circRNAs is listed in Tables 2 and **3**  Differentially expressed circRNAs associated with “Inflammation mediated by chemokine and cytokine signaling pathway” in KEGG analysisPLCE1NFAT5NFATC3IFNGR2AKT3IFNAR1PRKCESOS1MAP3K4
Genes (9): PRKCE, SOS1, NFAT5, PLCE1, IFNAR1, IFNGR2, AKT3, NFATC3, MAP3K4
